Source: Rummagene, which extracts columns of genes from supplementary tables. Genes are given as human symbols even where the study used another organism, and not in the table's order.

Genes (9): LAMC3, DNAH5, IQGAP1, COL5A1, HYDIN, FN1, COL4A1, B9D1, FLT4
Column: 12920_2024_Article_1971.nxml-Table_2-Gene

Paper: PMC11302092
